Gene lists read by software from the paper's tables and supplementary files (Rummagene). Names were converted to human gene symbols, whatever the organism studied; row order is not kept.

Genes (11): HGD FASTKD2 TOGARAM2 PHF20L1 RASSF8 TTLL1 XIRP2 ZSCAN31 ZNF280C ZNF324B CNN3
Column: ACP2019-5901083.nxml--Official_symbol
Caption: identified proteins were not membrane proteins, or the subcellular locations had not been confirmed (**Table 2**)  Other proteins possibly interacting with FAM172AFAM179APHF20L1ZNF280CFASTKD2ZNF324BHGDRASSF8TTLL1ZSCAN31XIRP2CNN3SSX9

Paper: PMC6930761
